Gene lists read by software from the paper's tables and supplementary files (Rummagene). Names were converted to human gene symbols, whatever the organism studied; row order is not kept.

Genes (8): GAPDH, IL5, IL13, CCL1, CCL2, VEGFA, IL6, IL31
Column: ijms-22-03580.nxml--Gene
Caption: 90 min. RT-qPCR was performed using pre-optimized conditions [109,112,118]. Primer pairs are summarized in **Table 2**  Primer pairs used for RT-PCRTNF-αIL-8CCL1CCL2IL-1βIL-5IL-6IL-13IL-31VEGFAβ-actinCyclophilin BGAPDH

Paper: PMC8036466
